Paper: PMC6091372
Gene lists read by software from the paper's tables and supplementary files (Rummagene). Names were converted to human gene symbols, whatever the organism studied; row order is not kept.

Column: SCI2018-3208285.nxml--KEGG_ID
Caption: KEGG nameFalse discovery rateACVR1ACVR2AACVR2BALPLBAXBCL2BGLAPBMP2BMP4BMP6BMP7BMPR1ABMPR1BBMPR2Casp3CHRDCXCR1FSTGREM1IBSPIL11IL11RAIL1bIL1r1IL6IL6RIL8MKI67MMP1MMP13MMP14MMP2MMP3NOGPLATPLAUPTGS2RUNX2SERPINE1SMAD1SP7SPP1TIMP1TIMP2TIMP3TIMP4TNFTNFRSF11BTNFRSF1ATNFSF11ZNF354C
Genes (48): ACVR1, ACVR2A, ACVR2B, ALPL, BAX, BCL2, BGLAP, BMP2, BMP4, BMP6, BMP7, BMPR1A, BMPR1B, BMPR2, CHRD, CXCL8, CXCR1, FST, GREM1, IBSP, IL11, IL11RA, IL6, IL6R, MKI67, MMP1, MMP13, MMP14, MMP2, MMP3, NOG, PLAT, PLAU, PTGS2, RUNX2, SERPINE1, SMAD1, SP7, SPP1, TIMP1, TIMP2, TIMP3, TIMP4, TNF, TNFRSF11B, TNFRSF1A, TNFSF11, ZNF354C

Column: 3208285.f2.docx-0-Gene_metabolite_symbol
Caption: Studies applying the 2D weight approach on human primary cells from the orofacial region, that is, human periodontal ligament cells (hPDLC), human oral bone marrow cells (hOBMC), and human alveolar bone osteoblasts (hOB). For each gene or metabolite force magnitude and force duration, the change in gene expression or substance secretion (increase, decrease, and no change) and the techniques applied are given  Click here for additional data file
Genes (52): ADRB2, AKT1, ALPL, ATP8A2, BAX, BCL2, BGLAP, CBS, CCL2, CCL3, CCL5, CCND1, CCR5, CDH11, COL1A1, COL3A1, COL5A1, CSF1, CTNNB1, CTSB, CTSL, CXCL8, FGF2, GJA1, HMGB1, HSP90AA1, HSPA4, HSPB1, IGF1, IL17A, IL1B, IL6, JAG1, LGALS3BP, MKI67, MMP13, MMP3, PIEZO1, PLA2G4A, POSTN, PTGS1, PTGS2, PTK2, ROS1, RUNX2, SPP1, TGFB1, TGFB3, TNF, TNFRSF11B, TNFSF11, VEGFA

Column: 3208285.f4.docx-0-Gene_symbol_or_metabolite
Caption: Studies applying the 3D weight approach on human and nonhuman cells and cell lines. For each gene or metabolite force magnitude and force duration, the change in gene expression or substance secretion (increase, decrease, and no change) and the techniques applied are given  Click here for additional data file
Genes (45): ALPP, ASPN, BMP2, CCL20, CCN1, CCNA2, CDK1, COL1A1, COL1A2, CXCL8, FGF2, FGF7, FOS, HIF1A, HSPA5, IL11, IL1B, IL1RN, IL6, JUN, KIF11, KIF23, LOX, MAP3K8, MMP13, MMP3, MT-CO1, NFATC2, NOG, PLOD1, PLOD2, PLOD3, POSTN, PTGS2, PTHLH, RCAN1, RGS2, RHOA, RND3, RUNX2, STC1, TNF, TNFRSF11B, TNFSF11, VEGFA
